Paper: PMC8268701
Gene lists read by software from the paper's tables and supplementary files (Rummagene). Names were converted to human gene symbols, whatever the organism studied; row order is not kept.

Column: ijms-22-07080.nxml--Gene_Name
Caption: major facilitator superfamily domain containing 1 (MFSD1; Table 1). Furthermore, the five most upregulated (**Table 2**)  The downregulated mRNAs revealed in GSTM3 knockdown T98GT98G siNCNT5DC4CPSF6MFSD1BHMTBHMT2C11orf74SEM1RPL39C8orf59DYNC1I2MAST2USP8SEL1LNOXO1WARSGIGYF2SLMAPCTPS1C1RLRPL27ARPS27AHSPA5TRMUTPM1PITRM1TBL2PSMA4SLC4A5RFC1C11orf49LIASTRIM16LRPL17MARSEIF4G1
Genes (33): USP8, BHMT2, HSPA5, CPSF6, TBL2, BHMT, C1RL, PITRM1, RPL27A, MFSD1, RPS27A, PSMA4, RBIS, TPM1, LIAS, RFC1, RPL17, RPL39, IFTAP, WARS1, TRMU, MAST2, SLMAP, CTPS1, CSTPP1, SLC4A5, DYNC1I2, NOXO1, EIF4G1, SEL1L, GIGYF2, NT5DC4, SEM1
